Gene lists read by software from the paper's tables and supplementary files (Rummagene). Names were converted to human gene symbols, whatever the organism studied; row order is not kept.

Genes (124): CEP170 RAPGEF6 PREPL CLPB RAB32 POLR3A MYO10 PKD1L2 NRXN1 LCK SIGLEC5 DNER CNTNAP5 IGHMBP2 SRP68 CCDC87 TECRL CCDC80 MTIF2 ABCG5 TMEM71 DNAH12 ACTL8 CC2D2A JUP RALGAPA2 COBLL1 ZNF85 QPCTL BCR RPS27L SGPL1 ECE2 DHRS12 PKD2L1 TIMELESS IVD CAMK1D TCF25 SHISAL2A ELMO3 PLPBP TEP1 PALD1 GABBR2 DIAPH1 NFKB2 ALPP SENP6 NTN1 SCP2 SUSD4 FREM2 ROPN1 GOLGB1 NECTIN2 EFHB SMIM8 SPNS2 MTMR4 DNAH6 CNTNAP3B PEPD MYPOP MECOM TMF1 ARHGEF28 NOX5 MCM2 KIF21B MFGE8 HSPG2 RAB11FIP2 SHKBP1 XPO6 HERC2 KIF26A MYH11 ATP5MC1 HGS UROC1 LYSMD3 DAGLB ELF2 AP1S1 MLIP CC2D1A CREB3 MINK1 ATP2C2 SRPK1 NUP50 KIDINS220 COMMD1 TRPM4 MEI1 SLC26A8 KDM3B MADD APLP2 TRAPPC9 PDGFRB BTN3A3 EXOSC5 APBA3 ADAMTS3 NDFIP1 HTR3C LAMB3 LCE1E PADI2 PPP1R26 CD2BP2 GPANK1 DEK RASAL2 PROM2 IFIH1 CDC42BPB CHRNA10 ETV3L DMRT3 SNAPC2 CLCA1
Column: 439_2020_2168_MOESM1_ESM.xlsx-18D1199_final-geneList
Caption: Supplementary file1 (XLSX 39 kb)

Paper: PMC7497319
